Source: Rummagene, which extracts columns of genes from supplementary tables. Genes are given as human symbols even where the study used another organism, and not in the table's order.

Genes (5): GMPR, IFIT2, IFIT3, MS4A12, PLAAT2
Column: btae582.nxml-Table_1-gene

Paper: PMC11552619
